Paper: PMC10545771
Source: Rummagene, which extracts columns of genes from supplementary tables. Genes are given as human symbols even where the study used another organism, and not in the table's order.

Column: 41598_2023_42973_MOESM1_ESM.docx-0-Gene; 41598_2023_42973_MOESM1_ESM.docx-2-Gene; 41598_2023_42973_MOESM1_ESM.docx-3-Unnamed_2; 41598_2023_Article_42973.nxml--Gene
Caption: 15 variants from 7 HCA metabolizing genes previously associated with colorectal polyp risk17 (Table **S1**)  Supplementary Information
Genes (6): AHR CYP1A2 CYP1B1 CYP2E1 EPHX1 NAT1

Column: 41598_2023_42973_MOESM1_ESM.docx-7-Gene
Caption: 15 variants from 7 HCA metabolizing genes previously associated with colorectal polyp risk17 (Table **S1**)  Supplementary Information
Genes (5): AHR CYP1A2 CYP2E1 EPHX1 NAT1
